Paper: PMC12256341
Source: Rummagene, which extracts columns of genes from supplementary tables. Genes are given as human symbols even where the study used another organism, and not in the table's order.

Column: mmc1.xlsx-ST12_-_Nearest_Genes-Unnamed_9
Genes (21): IZUMO1, SLC22A4, SLC17A4, RASIP1, NAT8, ALMS1, SLC22A5, H2AC1, SLC17A1, SCGN, MAMSTR, FUT2, IGF2, FUT1, NTN5, H2BC1, FGF21, INS-IGF2, SLC17A3, TH, INS
